Paper: PMC11929801
Gene lists read by software from the paper's tables and supplementary files (Rummagene). Names were converted to human gene symbols, whatever the organism studied; row order is not kept.

Column: 41598_2025_Article_94225.nxml-Table_3-Gene
Genes (5): OR2L5 RGS9 OR2L2 USH2A LRIT3
